Paper: PMC7385326
Source: Rummagene, which extracts columns of genes from supplementary tables. Genes are given as human symbols even where the study used another organism, and not in the table's order.

Column: Data_Sheet_1.docx-1-Genes_CESC
Caption: the IRGs’ prognosis signature models were established for cervical cancer and endometrial cancer, respectively (**Supplementarys Table S1**)  Click here for additional data file
Genes (12): LTA, IL17RD, SDC1, DLL4, IL3RA, SBDS, TFRC, JUND, NFATC4, FLT1, TYK2, CSK

Column: Data_Sheet_1.docx-2-Genes_UCEC; fgene-11-00725.nxml--Id
Caption: the IRGs’ prognosis signature models were established for cervical cancer and endometrial cancer, respectively (**Supplementarys Table S1**)  Click here for additional data file
Genes (12): TNF, HDGF, HTR3E, NR3C1, NR2F1, PSMC4, ANOS1, LTB, LTA, PGR, CBLC, SBDS
